Paper: PMC4324157
Source: Rummagene, which extracts columns of genes from supplementary tables. Genes are given as human symbols even where the study used another organism, and not in the table's order.

Column: Table_2.XLS-T12123DN_T2CD21int-Unnamed_3
Caption: Click here for additional data file
Genes (47): TRIB2, ERG, SPRED1, UBE2C, SKP2, EZH2, PADI2, CD24, RAD51AP1, PGM2L1, RAG1, ADAM10, CENPE, ISLR2, RAG2, SOX4, ALAS2, DUSP10, FMR1, DCK, IL7R, MYADM, NEIL3, SP3, AICDA, AKAP12, IGLL1, BUB1, HDAC9, PTEN, ADSS1, LGR5, SAPCD2, FIGNL1, MAP2, ADAM19, BUB1B, BMF, TPX2, PLK1, ATP1B1, MEF2A, SMARCA4, TRIM36, ECT2, KIF11, SLC4A1

Column: Table_2.XLS-T2CD21int_T12123DN-Unnamed_3
Caption: Click here for additional data file
Genes (59): BTG3, ABCD2, BCL2, FABP5, TOP1MT, CR2, TFAP4, SMYD2, IMMP2L, RPS29, HCST, SMYD5, IKBKE, CCDC85B, APRT, ALDOC, PUS7, METTL1, NTHL1, MIF, EBI3, NR4A1, BCL2A1, HSD11B1, ZNF593, COMTD1, RPL37, SLC33A2, UXT, SLC19A1, CRAT, PACS1, RPL26, FCGRT, INSL3, DDIT4, ENTPD6, FA2H, SHMT1, CXCR4, ABCB6, CHLSN, VKORC1, IL5, SLC35A1, FKBP5, GCSH, MYC, DDB2, UNG, ABCC1, EGR3, TNF, STAP1, RARA, GGCT, FCER2, PGAP1, TNFRSF18

Column: Table_2.XLS-MZCD9_T2CD21int-Unnamed_1
Caption: Click here for additional data file
Genes (54): TRPS1, KMT2C, UBR5, SMAD3, ZKSCAN3, MED1, MBD1, ZBTB20, ID2, SP4, ZNF395, E2F3, HIP1, SMARCA2, DR1, HLTF, NCOR1, SETD7, SCAI, CHD7, NUP98, MYSM1, AHR, ZBTB4, HES1, MEF2A, NSD1, ELF1, NLRC5, KAT2B, IRF4, SMARCAD1, KDM2A, GRK5, XBP1, HIF1A, CREB3L2, KDM7A, DDX5, KDM3A, TET2, STAT2, HINT1, PBRM1, SP1, SUPT20H, KDM6A, NRIP1, CHUK, ATF7IP, NR2C2, CLOCK, ATRX, MBD4

Column: Table_2.XLS-MZCD9_T2CD21int-Unnamed_3
Caption: Click here for additional data file
Genes (212): OXSM, SETD7, TNFRSF1B, CYP39A1, CXCR5, RBMX, WRN, CYLD, NFAT5, PMEPA1, AFP, HIF1A, ASAH2, SP1, FGL2, ABR, ALPK2, PAN3, GBP2, LARP4, SLC35D1, CR2, CHUK, ATP2C1, BACE1, IRF4, RPL39, CD80, RBM15, NEK1, PGLYRP2, PRKAR2A, IVNS1ABP, ID2, SERPINE2, TLR4, ITGB1, SUCO, SLC6A4, VASP, IFIT2, ALOX5AP, NCOA7, SCARB1, MARCKS, ERBIN, COG5, PTK2, EIF2AK2, DUSP16, MEF2A, SERTAD2, CAMSAP2, BBX, NR2C2, SLC20A1, YME1L1, ACSL4, TTC14, CCR6, BCL2, XPO1, CDK12, NPM3, JMY, IKBKE, SLC25A36, CCR1, ITGAL, BLK, RGS3, DDX3X, MGA, PLAC8, PDE4A, ALPL, AMIGO2, SMC4, GRK5, SOS1, REC8, ITGAV, NRIP1, ZNF266, THADA, MTDH, ERAP1, RRAS2, MACF1, DNAJC3, TOP1, ATF7IP, ZC3H12C, RASSF5, ATM, ZMYM6, UBR4, SOCS3, PDE3B, SMAD3, NUSAP1, TLR9, ADAM10, AHR, GBP1, HINT1, TRPM2, CEP170, ZFX, HSD17B7, SON, GPM6B, ELL2, TRIM44, MED13, ATP6V0C, NAB1, LDLRAD3, ST8SIA4, GGH, BCL2A1, CCR5, SLC12A6, SLC31A1, SOAT1, HSPA5, CD19, ZNF292, FAAH, CD82, RLIM, RPS27, ASB2, ATG4C, PDE4D, ATR, KIF1B, CD86, PIGP, XRN1, SMCO1, ZMYND8, ZNF770, SLC2A3, TCF4, MIB1, PTCH1, TULP4, HLA-A, DTX1, ULBP1, ATP7B, GFPT1, GPR55, GATD3, C6orf62, RNF145, CLOCK, CD164, CD59, PER3, ATAD2, ARSB, KDM3A, DDX5, XBP1, ATP7A, WAPL, TANK, HES1, FGD6, CELF2, EDEM1, TTC21B, RSBN1, CRIM1, PLA2G7, NEDD9, CD2AP, PTPRC, GPR171, PRR14, MBNL2, CDC50A, HES5, KMT2E, ROCK1, ABCC1, CD9, ADAM15, MYCBP2, SLC12A2, STAG2, ARRDC3, LY96, XIAP, HIPK1, CISH, TRAF1, RXFP1, HLTF, LAX1, NOTCH2, WNK1, PDCD4, TREM1, SP4, NABP1, INTS6, CD274, G3BP2, CD36

Column: Table_2.XLS-MZCD9_others-Unnamed_3
Caption: Click here for additional data file
Genes (46): GPR55, CRIM1, DDX5, ITGB1, PTCH1, CR2, SMAD3, RPL39, CYP39A1, GRK5, TCF4, PIGP, SUCO, XRN1, ERAP1, SCARB1, ZNF770, TOP1, DUSP16, BLK, PER3, TRPM2, TRAF1, NFAT5, GBP2, ATM, ITGAL, ASAH2, ASB2, ID2, MACF1, ZMYM6, REC8, CD36, CDC50A, HES5, NOTCH2, SLC35D1, PMEPA1, KIF1B, AHR, MTDH, CD59, CCR5, FGL2, LARP4
